Source: Rummagene, which extracts columns of genes from supplementary tables. Genes are given as human symbols even where the study used another organism, and not in the table's order.

Genes (82): FAU, MRPL1, MRPL13, MRPL14, MRPL15, MRPL2, MRPL21, MRPL4, MRPL40, MRPL9, RACK1, RPL10, RPL10A, RPL11, RPL12, RPL13, RPL13A, RPL14, RPL15, RPL17, RPL18, RPL18A, RPL19, RPL21, RPL22, RPL23, RPL23A, RPL24, RPL26, RPL27, RPL27A, RPL28, RPL3, RPL30, RPL31, RPL32, RPL34, RPL35, RPL35A, RPL36, RPL36A, RPL37A, RPL38, RPL4, RPL5, RPL6, RPL7, RPL7A, RPL8, RPL9, RPLP0, RPS10, RPS11, RPS12, RPS13, RPS14, RPS15, RPS15A, RPS16, RPS17, RPS18, RPS19, RPS2, RPS20, RPS21, RPS23, RPS24, RPS25, RPS26, RPS27, RPS27A, RPS28, RPS29, RPS3, RPS3A, RPS4X, RPS5, RPS6, RPS7, RPS8, RPS9, RPSA
Column: plants-09-00892.nxml--New_RP_Names
Caption: 60S LSU RP families were represented by two or more of their known paralogs (**Table 2**)  A detailed list of identified RPs containing gene identifier, subunit origin, and ribosomal protein nomenclature note. New and old RPs’ nomenclature were matched according to Ban et al. 2014 [7]. Presence of plastid proteins in chloroplast ribosomes previously determined by structure elucidation of the spinach 70S ribosome [10,51]uL1uL2uL3uL4uL5uL6uL10uL11uL13uL14uL15uL16uL18uL22uL23uL24uL29uL30eL6eL8eL13eL14eL15eL18eL19eL20eL21eL22eL24eL27eL28eL30eL31eL32eL33eL34eL36eL38eL42eL43P1/P2uS2uS3uS4uS5uS7uS8uS9uS10uS11uS12uS13uS14uS15uS17uS19eS1eS4eS6eS7eS8eS10eS12eS17eS19eS21eS24eS25eS26eS27eS28eS30eS31RACK1uL1cuL2cuL3cuL4cuL5cuL6cbL9cuL10cuL11cbL12cuL13cuL14cuL15cuL16cbL17cuL18cbL19cbL20cbL21cuL22cuL23cuL24cbL27cbL28cuL29cbL31cbL32cbL35ccL37cL38bS1cuS2cuS3cuS4cuS5cbS6cuS7cuS8cuS9cuS10cuS11cuS12cuS13cuS14cuS15cbS16cuS17cbS18cuS19cbS20cbS21cbTHXccS22cS23plastid pYuL1muL2muL4muL13muL14muL15mbL9mbL21mbL25mmL40mL101(rPPR4)mL104(rPPR9)mL106

Paper: PMC7411607
